Gene lists read by software from the paper's tables and supplementary files (Rummagene). Names were converted to human gene symbols, whatever the organism studied; row order is not kept.

Genes (9): C9, C7, C2, C4A, C6, C5, C12orf57, C3, ID1
Column: 41598_2019_Article_57354.nxml--Unnamed_7
Caption: We collected lung tissue from **1**  Patient information related to inter-group pairingIDC1C2C3C4C5C6C7C8C9C10C11C12

Paper: PMC6962428
